Paper: PMC6580486 (part 2 of 2)
Gene lists read by software from the paper's tables and supplementary files (Rummagene). Names were converted to human gene symbols, whatever the organism studied; row order is not kept.

Column: 12885_2019_5681_MOESM32_ESM.xlsx-Sheet3-Unnamed_24
Caption: whole exome sequencing, and whole transcriptome sequencing (Additional file 13: Figure S13, Additional files **32**)  Table S18. Exome Sequencing Data - PCB490. (XLSX 345 kb)
Genes (435): AAK1, ABCB1, ABCG2, ABL1, ABL2, ACVR1, ACVR1B, ACVR2A, ACVR2B, ACVRL1, AKT1, AKT2, AKT3, ALK, ANKK1, AURKA, AURKB, AURKC, AXL, BCL2, BCL2A1, BCL2L10, BCL2L2, BIRC5, BLK, BMP2K, BMPR1A, BMPR1B, BMPR2, BMX, BRAF, BRD2, BRD3, BRD4, BRDT, BRSK1, BRSK2, BTK, CAMK1, CAMK1D, CAMK1G, CAMK2A, CAMK2B, CAMK2D, CAMK2G, CAMK4, CAMKK1, CAMKK2, CAMP, CCR5, CDC42BPA, CDC42BPB, CDC42BPG, CDK1, CDK11A, CDK11B, CDK14, CDK15, CDK16, CDK17, CDK18, CDK19, CDK2, CDK3, CDK4, CDK5, CDK6, CDK7, CDK8, CDK9, CDKL2, CDKL3, CDKL5, CHEK1, CHEK2, CHUK, CILK1, CIT, CLK1, CLK2, CLK3, CLK4, CMA1, COQ8A, COQ8B, CSF1R, CSK, CSNK1A1L, CSNK1D, CSNK1E, CSNK1G1, CSNK1G2, CSNK1G3, CSNK2A1, CSNK2A2, CTSA, CTSG, DAPK1, DAPK2, DAPK3, DCLK1, DCLK2, DCLK3, DDR1, DDR2, DMPK, DOT1L, DYRK1A, DYRK1B, DYRK2, EDNRA, EGFR, EHMT1, EHMT2, EIF2AK2, EIF2AK4, EPHA1, EPHA2, EPHA3, EPHA4, EPHA5, EPHA6, EPHA7, EPHA8, EPHB1, EPHB2, EPHB3, EPHB4, EPHB6, ERBB2, ERBB3, ERBB4, ERN1, EZH1, EZH2, FER, FES, FGFR1, FGFR2, FGFR3, FGFR4, FGR, FLT1, FLT3, FLT4, FRK, FYN, GAK, GLI1, GRK1, GRK4, GRK7, GSK3A, GSK3B, GYPA, GYPB, HCK, HDAC1, HDAC10, HDAC11, HDAC2, HDAC3, HDAC4, HDAC5, HDAC6, HDAC7, HDAC8, HDAC9, HIPK1, HIPK2, HIPK3, HIPK4, HMGCR, HRAS, HSPA5, HTRA2, HUNK, IGF1R, IKBKB, IKBKE, INSR, INSRR, IRAK1, IRAK3, IRAK4, ITK, JAK1, JAK2, JAK3, KDM1A, KDM2B, KDM4A, KDM4C, KDM4D, KDM4E, KDM5A, KDM6B, KDR, KIT, KRAS, LATS1, LATS2, LBR, LCK, LIMK1, LIMK2, LTK, LYN, MAK, MAP2K1, MAP2K2, MAP2K3, MAP2K4, MAP2K5, MAP2K6, MAP2K7, MAP3K1, MAP3K10, MAP3K11, MAP3K12, MAP3K13, MAP3K15, MAP3K19, MAP3K2, MAP3K20, MAP3K3, MAP3K4, MAP3K5, MAP3K6, MAP3K7, MAP3K9, MAP4K1, MAP4K2, MAP4K3, MAP4K4, MAP4K5, MAPK1, MAPK10, MAPK11, MAPK12, MAPK13, MAPK14, MAPK15, MAPK3, MAPK4, MAPK6, MAPK7, MAPK8, MAPK9, MAPKAPK2, MAPKAPK5, MARK1, MARK2, MARK3, MARK4, MAST1, MATK, MCL1, MDM2, MDM4, MELK, MERTK, MET, MINK1, MKNK1, MKNK2, MST1R, MT-CO2, MTOR, MUSK, MYLK, MYLK2, MYLK4, MYO3A, MYO3B, NEK1, NEK2, NEK5, NEK6, NEK7, NEK9, NLK, NOTCH1, NTRK1, NTRK2, NTRK3, NUAK1, NUAK2, OXSR1, PAK1, PAK2, PAK3, PAK4, PAK5, PAK6, PARP1, PARP2, PDGFRA, PDGFRB, PDPK1, PHKG1, PHKG2, PI4KB, PIK3C2B, PIK3C2G, PIK3CA, PIK3CB, PIK3CD, PIK3CG, PIM1, PIM2, PIM3, PIP4K2B, PIP5K1A, PKMYT1, PKN1, PKN2, PLK1, PLK2, PLK3, PLK4, POLA1, POLD1, PORCN, PRKAA1, PRKAA2, PRKACA, PRKACB, PRKCA, PRKCB, PRKCD, PRKCE, PRKCG, PRKCH, PRKCQ, PRKD1, PRKD2, PRKD3, PRKG1, PRKG2, PRKX, PRP4K, PSENEN, PSMB5, PSMB8, PTK2, PTK2B, PTK6, PTPN1, PTPRC, RAF1, RET, RIOK1, RIOK2, RIOK3, RIPK1, RIPK2, RIPK4, ROCK1, ROCK2, ROS1, RPS6KA1, RPS6KA2, RPS6KA3, RPS6KA4, RPS6KA5, RPS6KA6, SBK1, SBK3, SIK2, SIK3, SLK, SMO, SRC, SRMS, SRPK1, SRPK2, SRPK3, STAT3, STK10, STK11, STK16, STK17A, STK17B, STK24, STK25, STK26, STK3, STK32B, STK32C, STK33, STK35, STK36, STK38, STK38L, STK39, STK4, SYK, TAOK1, TAOK2, TAOK3, TBK1, TEC, TEK, TESK1, TGFBR1, TGFBR2, TIE1, TLK1, TLK2, TNIK, TNK1, TNK2, TNNI3K, TP53, TSSK1B, TTK, TXK, TYK2, TYRO3, ULK1, ULK2, ULK3, WEE1, WEE2, WNT1, WNT2, WNT3, WNT3A, WNT6, WNT7A, WNT9A, XPO1, YES1, ZAP70

Column: 12885_2019_5681_MOESM22_ESM.xlsx-Results-Unnamed_21
Caption: whole exome sequencing, matched normal whole exome sequencing, and whole transcriptome sequencing, Additional files **22**  Table S8. Exome Sequencing Data - U23674. (XLSX 1792 kb)
Genes (417): AAK1, ABCB1, ABCG2, ABL1, ABL2, ACVR1, ACVR1B, ACVR2A, ACVR2B, ACVRL1, AKT1, AKT2, AKT3, ALK, ANKK1, AURKA, AURKB, AURKC, AXL, BCL2, BCL2A1, BCL2L10, BCL2L2, BLK, BMP2K, BMPR1A, BMPR1B, BMPR2, BMX, BRAF, BRSK1, BRSK2, BTK, CAMK1, CAMK1D, CAMK1G, CAMK2A, CAMK2B, CAMK2D, CAMK2G, CAMK4, CAMKK1, CAMKK2, CDC42BPA, CDC42BPB, CDC42BPG, CDK1, CDK11A, CDK11B, CDK14, CDK15, CDK16, CDK17, CDK18, CDK19, CDK2, CDK3, CDK4, CDK5, CDK6, CDK7, CDK8, CDK9, CDKL2, CDKL3, CDKL5, CHEK1, CHEK2, CHUK, CILK1, CIT, CLK1, CLK2, CLK3, CLK4, CMA1, COQ8A, COQ8B, CSF1R, CSK, CSNK1A1L, CSNK1D, CSNK1E, CSNK1G1, CSNK1G2, CSNK1G3, CSNK2A1, CSNK2A2, CTSA, CTSG, DAPK1, DAPK2, DAPK3, DCLK1, DCLK2, DCLK3, DDR1, DDR2, DMPK, DYRK1A, DYRK1B, DYRK2, EDNRA, EGFR, EHMT1, EHMT2, EIF2AK2, EIF2AK4, EPHA1, EPHA2, EPHA3, EPHA4, EPHA5, EPHA6, EPHA7, EPHA8, EPHB1, EPHB2, EPHB3, EPHB4, EPHB6, ERBB2, ERBB3, ERBB4, ERN1, FER, FES, FGFR1, FGFR2, FGFR3, FGFR4, FGR, FLT1, FLT3, FLT4, FRK, FYN, GAK, GLI1, GRK1, GRK4, GRK6, GRK7, GSK3A, GSK3B, HCK, HDAC1, HDAC10, HDAC11, HDAC2, HDAC3, HDAC4, HDAC5, HDAC6, HDAC7, HDAC8, HDAC9, HIPK1, HIPK2, HIPK3, HIPK4, HRAS, HSPA5, HSPA8, HTRA2, HUNK, IGF1R, IKBKB, IKBKE, INSR, INSRR, IRAK1, IRAK3, IRAK4, ITK, JAK1, JAK2, JAK3, KDR, KIT, KRAS, LATS1, LATS2, LBR, LCK, LIMK1, LIMK2, LRRK2, LTK, LYN, MAK, MAP2K1, MAP2K2, MAP2K3, MAP2K4, MAP2K5, MAP2K6, MAP2K7, MAP3K1, MAP3K10, MAP3K11, MAP3K12, MAP3K13, MAP3K15, MAP3K19, MAP3K2, MAP3K20, MAP3K3, MAP3K4, MAP3K5, MAP3K6, MAP3K7, MAP3K9, MAP4K1, MAP4K2, MAP4K3, MAP4K4, MAP4K5, MAPK1, MAPK10, MAPK11, MAPK12, MAPK13, MAPK14, MAPK15, MAPK3, MAPK4, MAPK6, MAPK7, MAPK8, MAPK9, MAPKAPK2, MAPKAPK3, MAPKAPK5, MARK1, MARK2, MARK3, MARK4, MAST1, MATK, MCL1, MDM2, MDM4, MELK, MERTK, MET, MINK1, MKNK1, MKNK2, MST1, MST1R, MTOR, MUSK, MYLK, MYLK2, MYLK4, MYO3A, MYO3B, NEK1, NEK2, NEK5, NEK6, NEK7, NEK9, NLK, NOTCH1, NTRK1, NTRK2, NTRK3, NUAK1, NUAK2, OXSR1, PAK1, PAK2, PAK3, PAK4, PAK5, PAK6, PARP1, PARP2, PASK, PDGFRA, PDGFRB, PDK1, PDPK1, PHKG1, PHKG2, PI4KB, PIK3C2B, PIK3C2G, PIK3CA, PIK3CB, PIK3CD, PIK3CG, PIM1, PIM2, PIM3, PIP4K2B, PIP5K1A, PKMYT1, PKN1, PKN2, PLK1, PLK2, PLK3, PLK4, POLA1, POLD1, PRKAA1, PRKAA2, PRKACA, PRKACB, PRKCA, PRKCB, PRKCD, PRKCE, PRKCG, PRKCH, PRKCI, PRKCQ, PRKCZ, PRKD1, PRKD2, PRKD3, PRKG1, PRKG2, PRKX, PRP4K, PSENEN, PSMB5, PSMB8, PTK2, PTK2B, PTK6, PTPN1, PTPRC, RAF1, RET, RIOK1, RIOK2, RIOK3, RIPK1, RIPK2, RIPK4, ROCK1, ROCK2, ROS1, RPS6KA1, RPS6KA2, RPS6KA3, RPS6KA4, RPS6KA5, RPS6KA6, SBK1, SGK1, SGK2, SGK3, SIK2, SIK3, SLK, SPHK1, SPHK2, SRC, SRMS, SRPK1, SRPK2, SRPK3, STAT3, STK10, STK11, STK16, STK17A, STK17B, STK24, STK25, STK26, STK3, STK32B, STK32C, STK33, STK35, STK36, STK38, STK38L, STK39, STK4, SYK, TAOK1, TAOK2, TAOK3, TBK1, TEC, TEK, TESK1, TGFBR1, TGFBR2, TIE1, TLK1, TLK2, TNIK, TNK1, TNK2, TNNI3K, TP53, TSSK1B, TSSK2, TTK, TXK, TYK2, TYRO3, ULK1, ULK2, ULK3, WEE1, WEE2, YES1, ZAP70

Column: 12885_2019_5681_MOESM27_ESM.xlsx-Figure_5-TARGET_1
Caption: the mechanism of synergy were calculated using the non-constant combination setting [25] (Additional file **28**)  Table S13. PTIM Map Scores. (XLSX 14 kb)
Genes (5): GSK3B, HDAC7, LCK, MCL1, PRKCD

Column: 12885_2019_5681_MOESM27_ESM.xlsx-Figure_S5-TARGET_1
Caption: the mechanism of synergy were calculated using the non-constant combination setting [25] (Additional file **28**)  Table S13. PTIM Map Scores. (XLSX 14 kb)
Genes (5): IGF1R, NEK9, PDGFRA, RET, STK10

Column: 12885_2019_5681_MOESM27_ESM.xlsx-Figure_S7-TARGET_1
Caption: the mechanism of synergy were calculated using the non-constant combination setting [25] (Additional file **28**)  Table S13. PTIM Map Scores. (XLSX 14 kb)
Genes (9): ALK, AURKA, CDK2, EPHB3, FLT3, IRAK1, MAPK1, PDGFRB, PRKCD

Column: 12885_2019_5681_MOESM27_ESM.xlsx-Figure_S7-TARGET_2
Caption: the mechanism of synergy were calculated using the non-constant combination setting [25] (Additional file **28**)  Table S13. PTIM Map Scores. (XLSX 14 kb)
Genes (9): ALK, AURKA, CSNK1D, EPHB3, FLT3, IRAK1, MAPK1, PDGFRB, PTK2

Column: 12885_2019_5681_MOESM27_ESM.xlsx-Figure_S11-TARGET_1
Caption: the mechanism of synergy were calculated using the non-constant combination setting [25] (Additional file **28**)  Table S13. PTIM Map Scores. (XLSX 14 kb)
Genes (8): AURKA, CDK2, EPHB3, IRAK1, PDPK1, PIK3CD, PRKCD, PTK6

Column: 12885_2019_5681_MOESM27_ESM.xlsx-Figure_S11-TARGET_2
Caption: the mechanism of synergy were calculated using the non-constant combination setting [25] (Additional file **28**)  Table S13. PTIM Map Scores. (XLSX 14 kb)
Genes (19): ALK, CDK1, CDK2, CDK3, CDK5, COQ8A, CSNK1D, CSNK1E, DYRK1B, FLT3, IRAK1, MAP2K1, MET, PDPK1, PRKCZ, PRRT2, PTK2, PTK6, RAF1

Column: 12885_2019_5681_MOESM27_ESM.xlsx-Figure_S11-TARGET_3
Caption: the mechanism of synergy were calculated using the non-constant combination setting [25] (Additional file **28**)  Table S13. PTIM Map Scores. (XLSX 14 kb)
Genes (5): AKT2, AURKA, CDK1, CDK4, IRAK1

Column: 12885_2019_5681_MOESM29_ESM.xlsx-Sheet1-Unnamed_0
Caption: screened using the Roche Orphan Kinome Screen (Additional file 11: Figure S11, Additional file **29**)  Table S15. Rewiring Screening Data - U23674. (XLSX 270 kb)
Genes (403): AAK1, ABCB1, ABCG2, ABL1, ABL2, ACVR1, ACVR1B, ACVR2A, ACVR2B, ACVRL1, AKT1, AKT2, AKT3, ALK, ANKK1, AURKA, AURKB, AURKC, AXL, BCL2, BCL2A1, BCL2L10, BCL2L2, BLK, BMP2K, BMPR1A, BMPR1B, BMPR2, BMX, BRAF, BRSK1, BRSK2, BTK, CAMK1, CAMK1D, CAMK1G, CAMK2A, CAMK2B, CAMK2D, CAMK2G, CAMK4, CAMKK1, CAMKK2, CDC42BPA, CDC42BPB, CDC42BPG, CDK1, CDK11A, CDK11B, CDK14, CDK15, CDK16, CDK17, CDK18, CDK19, CDK2, CDK3, CDK4, CDK5, CDK6, CDK7, CDK8, CDK9, CDKL2, CDKL3, CDKL5, CHEK1, CHEK2, CHUK, CILK1, CIT, CLK1, CLK2, CLK3, CLK4, CMA1, COQ8A, COQ8B, CSF1R, CSK, CSNK1A1L, CSNK1D, CSNK1E, CSNK1G1, CSNK1G2, CSNK1G3, CSNK2A1, CSNK2A2, CTSA, CTSG, DAPK1, DAPK2, DAPK3, DCLK1, DCLK2, DCLK3, DDR1, DDR2, DMPK, DYRK1A, DYRK1B, DYRK2, EDNRA, EGFR, EHMT1, EHMT2, EIF2AK2, EIF2AK4, EPHA1, EPHA2, EPHA3, EPHA4, EPHA5, EPHA6, EPHA7, EPHA8, EPHB1, EPHB2, EPHB3, EPHB4, EPHB6, ERBB2, ERBB3, ERBB4, ERN1, FER, FES, FGFR1, FGFR2, FGFR3, FGFR4, FGR, FLT1, FLT3, FLT4, FRK, FYN, GAK, GLI1, GRK1, GRK4, GRK7, GSK3A, GSK3B, HCK, HDAC1, HDAC10, HDAC11, HDAC2, HDAC3, HDAC4, HDAC5, HDAC6, HDAC7, HDAC8, HDAC9, HIPK1, HIPK2, HIPK3, HIPK4, HRAS, HSPA5, HTRA2, HUNK, IGF1R, IKBKB, IKBKE, INSR, INSRR, IRAK1, IRAK3, IRAK4, ITK, JAK1, JAK2, JAK3, KDR, KIT, KRAS, LATS1, LATS2, LBR, LCK, LIMK1, LIMK2, LTK, LYN, MAK, MAP2K1, MAP2K2, MAP2K3, MAP2K4, MAP2K5, MAP2K6, MAP2K7, MAP3K1, MAP3K10, MAP3K11, MAP3K12, MAP3K13, MAP3K15, MAP3K19, MAP3K2, MAP3K20, MAP3K3, MAP3K4, MAP3K5, MAP3K6, MAP3K7, MAP3K9, MAP4K1, MAP4K2, MAP4K3, MAP4K4, MAP4K5, MAPK1, MAPK10, MAPK11, MAPK12, MAPK13, MAPK14, MAPK15, MAPK3, MAPK4, MAPK6, MAPK7, MAPK8, MAPK9, MAPKAPK2, MAPKAPK5, MARK1, MARK2, MARK3, MARK4, MAST1, MATK, MCL1, MDM2, MDM4, MELK, MERTK, MET, MINK1, MKNK1, MKNK2, MST1R, MTOR, MUSK, MYLK, MYLK2, MYLK4, MYO3A, MYO3B, NEK1, NEK2, NEK5, NEK6, NEK7, NEK9, NLK, NOTCH1, NTRK1, NTRK2, NTRK3, NUAK1, NUAK2, OXSR1, PAK1, PAK2, PAK3, PAK4, PAK5, PAK6, PARP1, PARP2, PDGFRA, PDGFRB, PDPK1, PHKG1, PHKG2, PI4KB, PIK3C2B, PIK3C2G, PIK3CA, PIK3CB, PIK3CD, PIK3CG, PIM1, PIM2, PIM3, PIP4K2B, PIP5K1A, PKMYT1, PKN1, PKN2, PLK1, PLK2, PLK3, PLK4, POLA1, POLD1, PRKAA1, PRKAA2, PRKACA, PRKACB, PRKCA, PRKCB, PRKCD, PRKCE, PRKCG, PRKCH, PRKCQ, PRKCZ, PRKD1, PRKD2, PRKD3, PRKG1, PRKG2, PRKX, PRP4K, PSENEN, PSMB5, PSMB8, PTK2, PTK2B, PTK6, PTPN1, PTPRC, RAF1, RET, RIOK1, RIOK2, RIOK3, RIPK1, RIPK2, RIPK4, ROCK1, ROCK2, ROS1, RPS6KA1, RPS6KA2, RPS6KA3, RPS6KA4, RPS6KA5, RPS6KA6, SBK1, SIK2, SIK3, SLK, SRC, SRMS, SRPK1, SRPK2, SRPK3, STAT3, STK10, STK11, STK16, STK17A, STK17B, STK24, STK25, STK26, STK3, STK32B, STK32C, STK33, STK35, STK36, STK38, STK38L, STK39, STK4, SYK, TAOK1, TAOK2, TAOK3, TBK1, TEC, TEK, TESK1, TGFBR1, TGFBR2, TIE1, TLK1, TLK2, TNIK, TNK1, TNK2, TNNI3K, TP53, TSSK1B, TTK, TXK, TYK2, TYRO3, ULK1, ULK2, ULK3, WEE1, WEE2, YES1, ZAP70

Column: 12885_2019_5681_MOESM24_ESM.xlsx-Non_specific_siRNA-Unnamed_28
Caption: U23674 underwent functional single gene knockdown (siRNA interference screen, Additional file **24**)  Table S10. RAPID siRNA Screen data - U23674. (XLSX 43 kb)
Genes (76): ABL1, ABL2, ALK, AXL, BLK, BMX, BTK, CSF1R, CSK, DDR1, DDR2, EGFR, EPHA1, EPHA2, EPHA3, EPHA4, EPHA7, EPHA8, EPHB1, EPHB2, EPHB3, EPHB4, EPHB6, ERBB2, ERBB3, ERBB4, FES, FGFR1, FGFR2, FGFR3, FGFR4, FGR, FLT3, FLT4, FRK, FYN, HCK, IGF1R, INSR, ITK, JAK1, JAK2, JAK3, KDR, KIT, LCK, LTK, LYN, MATK, MERTK, MET, MST1R, MUSK, NTRK1, NTRK2, NTRK3, PDGFRA, PDGFRB, PTK2, PTK6, RET, ROR1, ROR2, ROS1, RYK, SRC, SYK, TEC, TEK, TIE1, TNK1, TWF1, TWF2, TXK, TYK2, TYRO3
